Paper: PMC12721542
Gene lists read by software from the paper's tables and supplementary files (Rummagene). Names were converted to human gene symbols, whatever the organism studied; row order is not kept.

Column: pone.0339558.s004.xlsx-Protein_quant-Gene_name
Genes (1275): TMSB4X, CTSB, FGFBP2, MIA3, COLGALT1, ABI3BP, PROS1, IGFBP5, GRAP2, MAPRE1, CYRIB, PABPC1, PSMB9, KRT13, PEBP4, CCN2, ORM2, PRG2, TPM3, SRM, SPOCD1, RAN, CRTAC1, HNRNPH1, ADA2, LRP1, NBL1, OLFM1, MYL6, FAM3C, TCN1, B3GNT2, CS, HBD, ADGRG6, PDCD1LG2, GGCT, IGF2, PTPRJ, ART4, SCG3, C8A, EIF5B, PNLIP, KRT10, TGOLN2, SLPI, ITGAM, SUSD5, CSF1R, HGFAC, QSOX2, H1-4, PSMC3, PSMA5, UBAP2L, ENO1, STC2, LTBP1, PAICS, NRP2, CFH, UBE2I, TRHDE, KRT9, SPP2, BPGM, HSP90B1, CDH5, ANG, GGT7, COG4, IGF2R, PYGB, CTBS, HSPA4, CD5L, UMOD, F9, TBXAS1, PAFAH1B3, ARPC5, ST13, HSPB1, DPP3, APOC1, IL16, SELENBP1, SPINT1, JUP, ADAMDEC1, S100A7, TPR, SIGLEC5, FAM161B, FERMT3, ANPEP, RAB5B, SFN, FCRL5, PPBP, CDV3, DPYSL2, PXDN, CTSD, ICAM1, NAP1L4, PON1, CDH1, ISOC1, SHBG, PSMA7, NRCAM, SCARA5, HYDIN, COL15A1, SORD, RAP1B, PDIA4, CALML5, CASP14, TRPC3, OTUB1, ADIPOQ, SERPINF1, ARCN1, MYL9, NELL2, EXT2, COPS4, KRT6B, MMRN2, GUCA2A, NQO2, GNB3, DCHS1, WFIKKN2, L1CAM, LGALS3BP, CILP, HBA2, POLR2I, ATIC, EIF3L, SERPINE1, ALDH16A1, ANXA7, FSTL1, PCYOX1, PDIA6, FCGRT, DSTN, PSMA2, EPS15L1, RNPEP, PLXNA1, PSMB2, STIP1, NOMO3, FKBP1A, CPVL, DBI, KIAA0319L, PRDX6, GNAT3, MAT2A, A1BG, TNC, DNM1L, LY6D, IGDCC4, ECM2, PSTPIP2, GPD1, SH3BGRL3, PLA1A, OLFM2, USP14, TAGLN2, ERP44, BHMT, PCDHGC4, SARS1, S100A4, PSMA4, BLVRA, CDH13, ACTN4, IGFBP1, CYCS, CHAD, VNN1, APOH, SAA4, DSP, GPX1, PA2G4, PSMB5, XPO1, SYTL4, FCN1, PRKAR1A, CP, EIF4A1, RPS20, EXT1, FEN1, WFDC12, APEH, SRI, CALR, VSIG4, DBNL, SEMA4B, HPRT1, HMCN1, CCL5, YWHAH, PRKCSH, PDGFRB, ACTR2, CD36, AKR7A2, AGR2, CCL14, URB1, KRT80, CCDC71, COL6A2, CALD1, THBS2, ARPC1B, C4BPA, COLEC10, CPB2, HBB, ACTR3, CD163, MAN2A1, ADGRE5, RPSA, MEGF9, SKAP2, CANT1, RAB14, APOC2, GSS, MASP1, ACP1, CDH2, ATP5F1B, CST6, RARRES2, IL1R2, MAN1A2, FGL2, FCN3, CSK, SERPINB1, DHRS3, SNX12, KPLCE, B3GNT8, STXBP2, SLC4A1, ROBO4, IL6ST, POMGNT1, TWF2, QSOX1, RPL26, OTC, IL18BP, SSC5D, DCD, INHBC, IGFBP3, LPA, BTD, GMPR, SERPINB3, ATP6V1A, MAN2A2, NEO1, HSPD1, A2M, COL6A1, AHSP, THBS1, ACY1, GALNT10, PAPLN, RGS10, MPO, ANXA11, PROCR, PROC, STX7, CFHR5, PF4, DLD, LDHB, VTN, NAGPA, KRT18, SEMA4D, KRT1, REG1A, CPD, ANGPTL6, HNRNPA1L3, CETP, LCN2, LRTM3, GDI2, POSTN, LAMP1, RNASE1, IGF1, NID1, LGALSL, KIF2A, SPTA1, FGG, TBCB, RPL11, C6, SND1, TKT, SBSN, LIMS1, CTSZ, APOF, TTR, FAM234A, MMP2, SAE1, MMRN1, SEZ6L2, CD44, ITLN1, SAA1, UBE2D3, SERPINA3, ARHGAP1, LGALS1, CTSG, ELOB, YWHAQ, C1R, PZP, ARG1, FKBP3, HSPA5, RAD23B, GOT2, PNP, CPPED1, ACTN1, TPD52L2, TBCA, PLS3, PKP1, C1QTNF5, AMBP, NRP1, ITGA7, UBA1, FH, C1orf56, ATP5F1A, CDH23, UFC1, ACTB, ARF4, NXNL1, EIF5A, LTA4H, SFTPB, SERPINA11, H2AC8, TCN2, TXNDC5, SPP1, FOLR2, MASP2, ESD, ENOPH1, LCP2, MAN1A1, DCDC1, PTPRC, CALM1, CFI, SLFN5, BCHE, COL3A1, RFWD3, LTF, SUMO3, AKR1B1, PEPD, FSCN1, RACK1, TGFBI, FLG2, CD55, FUCA1, PTPRZ1, LSM3, ICAM3, ARF3, VAT1, FKBP2, RNASE4, ERP29, FAM20C, PGLYRP1, SOD3, TALDO1, ADAMTS13, LRG1, CNN2, PRMT5, PPIA, C2, GLOD4, NOTCH3, ARPC3, BTK, FGL1, MPIG6B, ELOC, KRT78, TUBA1B, CPM, BCAM, CCT3, KITLG, AKR1C3, PPIC, P4HB, NCAM2, GOT1, PPIF, LYPLA1, GRB2, RUVBL2, H1-5, APOC4, SERPINA4, CFD, VASP, VCAN, TSKU, CPA4, FCN2, MDH2, MDH1, HDHD2, GP6, HSPA13, GGT5, ISG15, COL18A1, CSRP1, KHSRP, SERPINA1, CDH17, GSN, FAH, HLA-C, PSMD6, SERPINA5, STAB2, LSR, CAPN1, KCTD12, PGK1, KRT86, RPS15A, HSP90AB1, PTPRS, PIWIL2, H6PD, ERAP1, PRG4, DSC2, RPS9, EPHB4, GP9, PKM, HAGH, ALOX12, EXTL2, MAP1S, UBE2N, COMP, DNAH12, GCLC, CCT8, CNTN4, IGLL5, MIF, IGFALS, BASP1, GNA14, CNTN3, C1RL, TWSG1, NSFL1C, ITGA5, RPL6, DCBLD2, MPST, PSMA3, TUBB1, FAP, PIPOX, ACTA2, MAPRE2, CDH6, RBBP4, SHH, FKBP4, MOB1B, KRT77, ARFGEF1, PSMA6, IL1RAP, GSTA1, PREP, CCT5, CDHR2, APOA2, TLN2, QDPR, S100A11, SERPING1, HBG1, PGAM1, AHCY, C1QA, GP1BB, VPS4B, TXN, APOM, SELL, CSPG4, ASGR2, EIF4A2, HSPA1A, GP2, PSME1, TCP1, CFL1, GPC1, BSG, CLTA, CAPZA1, PCSK9, MARCO, DDT, YWHAG, PTPRG, CRP, MANF, SVEP1, PCDH18, PLD4, SCRN2, SH3BGRL2, DMTN, VWF, G6PD, CSF1, B4GALT1, HABP2, CR2, LSP1, ASL, RTN4, MB, TPI1, APOD, KRT23, COL14A1, SEPTIN6, PRNP, AHNAK, KIT, IDH1, CCL16, ABHD14B, RPS16, BZW2, FAM151A, SFTPD, TXNL1, WBP2, PTPRM, CHGA, LECT2, MET, ANXA5, ITGA6, AP1G1, CLEC11A, CCT7, SERPINI1, LORICRIN, ARHGDIA, SERPINC1, CPN1, ST6GAL1, GOLM1, EEF1G, CLC, ALAD, HP, HMCN2, ITIH4, TFIP11, PGA4, BPIFB1, CD93, SOD2, LDLR, WAS, FLG, OIT3, CNTN1, FHOD1, H2BC12, PAFAH1B1, LZIC, CABIN1, MAN2B1, PRSS2, SEPTIN11, COTL1, ROBO1, CTSC, H3C12, TPM4, SECTM1, GUCA2B, TFPI, PTK7, HK1, F8, EPHA1, PTPRB, AK1, GBA1, YWHAB, ANXA2, ISLR, CPB1, MEGF8, IGFBP6, ARHGDIB, ATF6B, CAPZA2, TMOD3, FBLN1, OSMR, MRC2, LAMP2, ARHGAP18, RNH1, CST3, PSMB8, PODXL, GLIPR2, DCTN2, SEMA7A, NEXN, ORM1, RSU1, C8B, BMP1, LDHA, COL4A2, HPCAL1, CLEC3B, TXNDC17, PLA2G7, KRT31, EEF2, MGP, ARPC2, CPA3, ZNF318, SLIT1, EIF3I, ZNF558, RHOC, MRC1, AHSG, CD59, DPEP2, C1QC, DOCK8, EMILIN1, TNN, COPA, CLIC4, KRT17, GET3, FGFR1, ENSA, SERPIND1, AGRN, NPC2, CNPY2, DLST, CD14, ARRB1, CAB39, TFRC, GLG1, TREML1, XPNPEP1, PMEL, PLEC, C1QB, EHD3, GPLD1, F10, APOB, PON3, MAN1C1, AMPD2, PSMA1, DDX39A, PLIN3, UBB, SACK1E, ADAMTSL4, CFP, TIMP1, F13B, KPRP, CA3, LASP1, CLSTN1, COLEC11, HNRNPA2B1, CBLN4, B4GAT1, ABCA4, HES2, LMAN1, LCN1, CZIB, MMP9, GDA, KRT14, FYB1, GDF2, PRCP, ADAM17, CTSS, NENF, APLP1, JCHAIN, ANK1, GALNT7, PSMB1, IMPDH2, VIM, PLXNB2, FLT4, C9, SDK1, KRT16, ITGB1, VASN, PAM, YARS1, TGFB1, CCL15, CFHR1, IGFBP4, WDR44, APCS, C3, SELP, CKM, ART3, ENPP2, SH3KBP1, PPP3CB, CD248, GPI, PRDX2, AFM, LXN, PRPS1, COL6A3, MST1, RELN, PIK3IP1, UGGT1, CAND1, RAB1B, CHI3L1, AGA, ADGRF5, SCARF1, APOA1, ITIH3, KNG1, SERPINA6, CACNA2D1, HEXA, TNXB, LILRB2, F2, GP1BA, CA6, PSMB7, COL1A1, CRISP3, LAMB2, HNRNPK, FETUB, MTPN, ICAM2, VCAM1, MYLK, UBE2L5, ARPC4, EIF2S3, FCGBP, ADARB1, F5, CRHBP, OSCAR, PPIB, PTPN6, SERPINA12, PTX3, FBLN5, NCAM1, GLRB, ANGPTL3, ALDOC, CHIT1, VCL, MEGF10, CKMT1B, ADH1C, AK2, PAMR1, EMILIN3, LIPA, TXNDC12, CLTC, ERAP2, CCL18, GSTO1, TIMP2, ALPL, GGH, MGAT2, DCXR, MINPP1, MERTK, RBP4, EML2, PHGDH, CD84, GPNMB, NAGA, GLUD1, CLN5, DAG1, EPHB2, SAR1A, HMBS, LRP1B, CD58, PGLS, SNED1, RAB15, TUBA4A, C4B_2, YTHDC2, GLO1, ITGA1, ABI1, TMSB10, H4C16, FUCA2, CTSF, ATF6, HEXB, PLA2G15, CNDP1, PFDN6, ILK, GC, CORO1A, KPNB1, PRDX1, COPB2, CLU, GSR, ILF3, NHERF1, UGP2, ITGA2B, LILRA2, MCAM, CPNE3, CBLN2, CAP1, ALDOB, PCOLCE, LAMB1, CA1, GALNT2, DBH, ENDOD1, CUTA, APOC3, RECK, MYH9, NAPRT, CAPN2, RAB7A, ANXA6, PECAM1, GPT, TF, PCMTD1, GDI1, MTHFD1, CRKL, SH3BGRL, MANBA, ANXA1, CPN2, DTD1, TXNRD1, ADH1B, USH2A, C5, ADAMTSL2, CES1, CAT, CAPNS1, HNRNPCL2, SERPINA7, AOC3, MSLN, KRT3, LIFR, C7, POTEF, SRC, FBN1, RAC2, VCP, HYAL1, AKR1A1, CSTA, CD46, TPM1, SOD1, IDH2, FN1, SPG11, CMPK1, KRT5, STAB1, PTGDS, SRGN, PGM2, MYL12B, PKHD1L1, FABP6, ALDOA, SPARC, SERPINB6, GKN1, TGM3, SMPDL3A, TUBB4B, CANX, NPEPPS, C4BPB, B2M, TPM2, MFAP5, FCGR3B, PDIA5, PDLIM1, AXL, LRRFIP2, KAT6B, XPNPEP2, F11, VWDE, FGFR4, QPCT, S100A6, CYB5R3, SDK2, BLMH, ADGRL4, CRYZ, RPL35, PROZ, CCT6A, IMPA1, ST6GALNAC1, S100A9, THBS4, OMD, PDIA3, TUBB, HPSE, RPS3, AKAP9, CSE1L, CR1, RAB27B, SERPINF2, PTPA, CTTN, TLN1, HPR, UBE2V1, HPX, CORO1C, EEF1D, LMAN2, YOD1, LYVE1, NCK2, OGN, FABP1, GAPDH, DPP4, APOL1, BNC2, PSMB3, NTM, LILRA3, ITIH1, CILP2, CAPZB, PVR, APOA4, ROR1, AMY1B, PLXDC2, SPDYE3, EFEMP1, SHROOM3, HSPG2, PCSK6, NTRK3, DSG2, OLA1, ARHGAP45, ANTXR2, NDST1, SPON1, RANBP1, UGGT2, ENPEP, C1S, GNPTG, CD27, CFHR3, PLXNB1, CCT2, DCTD, CAMP, HEG1, IGFBP7, FCAMR, DSG1, AZGP1, MYOC, NOTCH2, FGA, ZBTB11, LCAT, PTPRK, FABP5, EEF1A1, KRT6A, PGM1, SERPINA10, CFB, LBP, PSMB6, YIPF3, CBLN1, SLC38A10, CFHR2, PARK7, BST1, F12, ENG, ITGA2, ITIH2, PLD3, RUVBL1, HPD, ADH5, COL12A1, YWHAZ, PARVB, LILRB5, SPARCL1, PGD, NECTIN1, GNPDA1, ALOX12B, PIGR, SPINK5, HSP90AA1, SERPINA9, ALB, ANXA3, F13A1, LTBP4, GARS1, SYNCRIP, PTPRF, PLEK, SPINK1, FLNA, GMFG, CLIC1, WDR1, INTS1, ZC3H13, KLKB1, LAMA2, F7, BPNT2, EGFR, DIAPH1, ACLY, PLG, FGB, HYOU1, GBE1, PDCD6IP, PEBP1, HMGB1, DBN1, SELENOP, FASN, MGAT5, YWHAE, PDLIM7, ALCAM, TMEM132C, ANTXR1, PSAP, RAB11A, BIN2, CPA1, S100A8, CORO1B, PM20D1, CTSH, LRRC19, BLVRB, ITGA11, PPP1CA, GM2A, HSPA8, SNCA, DDTL, DSC3, APEX1, ITGB3, SLC3A2, NAGLU, LGALS3, MBL2, CRELD1, SF3B2, ATRN, FDPS, EIF3CL, PI16, AMY2A, APOE, DEFA1B, RAD23A, LCP1, ICOSLG, CATSPERD, TYMP, TARS1, C4A, IGFBP2, PLTP, GANAB, HAVCR2, APMAP, SERPINB9, HINT1, CAVIN2, NUCB1, VPS26B, PFN1, TIE1, HLA-A, GP5, KALRN, LYZ, PSMB4, SERPINB12, ECM1, LUM, CADM1, GNS, CX3CL1, LAMA3, ALDH1A1, RNASET2, RTN4RL2, DSC1, MGAT1, LRRN1, PPP2CB, RNASE2, NME1, C8G, GPX3, FCGR3A, MESD, MSN, S100P, SIRPA, OAF, CA2, ST3GAL6, CDHR5, LMNA, ACTBL2, ZYX, ACE, PCBP1, CFHR4, CPS1, HRG, DDB1, DTX3L, PPM1F, AGT, CD109, COL5A1, NEGR1, KRT2, FBLN2, PGLYRP2, CNTFR, LTBP2, SPTB, CHL1, SEMA3F, CPQ, NOTCH1

Column: pone.0339558.s004.xlsx-Peptide_quant-Gene_name
Genes (1392): PLG, GRAP2, TGFBI, ITGA5, PDIA4, EIF5A, AZGP1, EIF3I, ANGPTL3, KRT2, PGA4, EPB42, ITGB2, MGP, RPL11, COL3A1, H2BC12, LCN1, RSU1, GRB2, EMILIN1, GGT7, STC2, FGL2, GP2, AMPD2, ST3GAL6, RPL26, PDCD1LG2, PTPRC, SFTPB, CPA1, CDC42, PGLYRP2, EPS15L1, SERPIND1, FAP, CST3, BNC2, SKAP2, CETP, SFN, LXN, C7, SELENBP1, GGT5, NXNL1, F9, C1RL, TGM3, DMTN, CD5L, CAPZB, PYGL, EPS15, LGALS3BP, NOTCH1, PLA2G7, CDH5, PLXDC2, FCN3, STX7, TIMP1, SLIT1, MAN2A1, UBE2L5, ITGA7, C9, AMBP, COPE, PYGB, KRT78, CRYZ, CCL18, HSP90AB1, PAPLN, COTL1, SYTL4, MMP9, LCP1, MASP1, RPS20, TPR, MYOC, DPYSL2, IDE, TRHDE, CP, SRGN, RANBP1, ACP1, ATP5F1B, SLC38A10, WDR44, GRN, AHCY, GSTP1, PNLIP, EXT2, NME1, LIFR, TXNL1, COPB2, TPM2, PGK1, SERPINE1, CR1, IDH2, CUTA, SPINK5, ARCN1, POTEF, HMCN2, CSF1R, LSM3, NEGR1, ENSA, HAGH, BPNT2, IMPDH2, XPNPEP2, KRT9, POF1B, KRT6B, PAICS, CAPZA1, APOD, C6, CAPZA2, SPDYE3, GPT, GUCA2B, MASP2, SRI, LDLR, SPON1, GP9, CHI3L1, MYDGF, ABCA4, HEXA, CAPN1, EIF4A2, BSG, EFEMP2, GNA14, PAFAH1B3, KRT80, IGF1, B3GNT8, CDV3, ADIPOQ, MMRN1, CCDC71, VSIG4, PARVB, FLT4, PIPOX, THBS4, LDHB, PA2G4, XPO7, CD93, GNB3, CAPNS1, AFM, TARS1, CRISP3, LDHA, CPB2, ADD3, PGM2, ARPC3, CPD, SLURP2, LBP, CLSTN1, FBLN7, PSMA3, TSKU, S100A4, ECM1, DPP4, WBP2, HNRNPH1, ITGB3, CHAD, LRRC15, PODXL, PDIA6, PRMT5, FSCN1, LORICRIN, FGFR4, APOH, EPB41, PCYOX1, CSRP1, PDGFRB, COG4, CDHR2, EML2, CLN5, TCN1, EIF5B, ADAMTSL2, KRT86, HRG, F10, NCK2, MAN2B1, CLEC11A, KRT5, YTHDC2, ENOPH1, CPA4, AGRN, ALDOC, EEF2, AKAP9, WDR1, ALDOB, FBLN1, TUBA4A, PTPA, APOB, GLRB, MAPRE1, DCHS1, ENDOD1, NTRK3, PHGDH, PFDN6, LSP1, ACSS2, COPS4, S100A8, FHOD1, S100A3, ARF3, SNED1, MAN1C1, TUBB, CFP, CATSPERD, SPINK1, ARGLU1, CD44, ACTB, ZYX, ACTN1, PDIA3, RAB27B, MMP2, CD84, TYMP, INTS1, BLVRB, KIT, NAP1L4, RPS3, ANGPTL6, SNX12, CTSS, KRT32, ITGB1, YWHAZ, CA13, C1QA, FGB, LCN2, UBE2V1, ALDOA, SARS1, WFIKKN2, DBNL, C8G, VCAN, SLC2A1, PLD4, DCD, MESD, STIP1, FBLN5, HSPA5, MRC2, APOC2, WFDC12, RNASET2, SND1, FKBP4, MYL12B, KRT34, GAPDH, SCARF1, FAM161B, GP5, DNPEP, ASGR2, IL1R2, VIM, BLMH, WAS, ITIH4, BCHE, OSMR, FKBP1A, CFD, TWSG1, PCOLCE, ICAM2, TNC, SPP1, ANG, HNRNPK, HSPA1A, APOA2, APOA1, PTPRS, CDH2, DDTL, SERPINA10, GALNT10, HBD, CALU, MMRN2, IGDCC4, ANXA5, MET, C8B, ENPEP, C5, PCDH18, PTPRG, SYNCRIP, HSP90B1, PLA2G15, FCGR3B, C1orf56, PDLIM7, SEPTIN6, PMEL, ADAMTS8, RAD23B, SCARA5, ADAMTS13, RAN, PPIA, ROBO4, FKBP3, MIF, ORM1, G6PD, APOF, HPCAL1, HMGB1, SLC3A2, LAMP1, GPLD1, UBE2N, MTPN, KRT16, FGG, ADGRL4, ANTXR1, POLR2I, CAND1, PAMR1, ERAP2, TFRC, LYZ, DCDC1, LY6D, SIGLEC5, NENF, LAMB2, NELL2, EHD3, YWHAH, ADGRG6, CHGA, CKMT1B, RFWD3, SERPINA1, HMBS, CILP2, ANXA4, MPIG6B, F7, BHMT, FKBP2, PRDX1, DCXR, ATIC, HSP90AA1, CPVL, CDH13, TEX264, NTM, SPTA1, PSMB3, CFHR5, EHD1, GGCT, GDF2, KRT1, SAA1, SMIM3, CPS1, COL14A1, GGH, RPS3A, CMPK1, HSPB1, FAM3C, CDHR5, PRNP, DBH, S100A14, TNN, RELN, B3GNT2, SERPINB1, INHBE, FAH, ADH1B, CFL1, CALM1, DBN1, PVR, KCTD12, LRTM3, FAM20C, MST1, CD58, PSMA6, ECM2, LASP1, PDAP1, APEX1, ERAP1, BTK, CYCS, HPSE, STOM, CALD1, SORD, UBB, ADARB1, EEF1G, ITGA2B, DPP3, CBLN2, ALAD, CRELD1, MEGF10, H1-4, ITGAM, ANTXR2, LECT2, SF3B2, SERPINA12, DDB1, HEXB, PCMTD1, KITLG, PTPRJ, VCL, H4C16, UMOD, MYL6, ADAMDEC1, CTBS, HSPA13, C1R, VCP, CA1, ALOX12, TREML1, DEFA4, GUCA2A, KPNB1, MYL9, GC, CYB5A, ALDH1A1, GBA1, PPP1CA, RUVBL1, CA6, LSR, AP1G1, CAP1, SEZ6L2, MBL2, PSMA1, ENPP2, KRT83, OLFM1, SAA4, SPRR2E, NBL1, DECR1, IST1, STAB1, PLTP, CCT5, TGM2, APOM, S100A11, TBXAS1, PTPRK, XPO1, CPA3, LRP1B, PSMB9, YARS1, CCT2, UGGT1, DTX3L, KRT82, FETUB, CBLN1, PCSK6, ARHGDIA, CTSB, HYAL1, SPOCD1, PCSK9, GPX3, SHBG, TPI1, TC2N, SLC2A3, ASL, TCP1, CTSH, LILRA2, PRDX6, CCT6A, NXPE1, ARHGAP18, PROCR, SEMA4B, MDH1, CNDP1, PROS1, UBE2D3, DAG1, MPO, CNTFR, ST6GAL1, RNASE1, CRKL, ITIH1, RNPEP, ANK1, KRT10, TPD52L2, KRT77, SMPDL3A, HSPG2, ARHGAP1, PSTPIP2, RECK, SEMA7A, ALOX12B, CSE1L, AKR7A2, C1QB, DCTD, ORM2, FYB1, C1QTNF5, LMAN1, COLEC11, UBE2K, TXN, ACYP1, SERPINA3, IGFBP6, TTR, CTSC, CNTN1, GPI, SHH, FCGRT, FCRL5, PM20D1, SERPINA11, SH3BGRL3, RPS9, TIE1, KRT7, TF, ECI1, IRF3, CES1, CALR, PLS3, QDPR, FABP6, LAMA2, LAMB1, AXL, ANXA2, RNASE4, KNG1, USH2A, VASN, SERPINI1, NECTIN1, COMP, PPP1R7, RPSA, COLEC10, ITIH2, SBSN, KRT13, MGAT5, HARS1, HEPHL1, HP, AOC3, FCN2, CFHR3, SERPINB12, TFIP11, HYOU1, SAE1, ABI1, FSTL1, LIMS1, KRT35, ENG, BASP1, LUM, SPARC, CAMP, IL6ST, GLO1, MFAP5, C4BPB, CDH6, CNN2, PDCD6IP, ROR1, YIPF3, CTSF, H2AC8, DCBLD2, COLGALT1, QSOX1, GP6, TWF2, CORO1A, PNPLA8, UBE2O, ANXA1, HGFAC, APOL1, HNRNPA1L3, FITM1, PSMA7, PSMC6, HPRT1, AGR2, H1-5, YWHAB, HBG2, CD226, CLEC3B, CSTA, SH3KBP1, ICOSLG, AKR1A1, DNM1L, MTHFD1, IDH1, FEN1, ADH5, SACK1E, VAT1, RAC2, GLUD1, NEO1, GANAB, DSG1, GSTA1, CPN1, SLFN5, B4GALT1, CILP, AKR1B1, ARPC1B, HES2, REG1A, LYPLA1, CYFIP1, PARK7, TBCA, OMD, CRTAC1, CR2, APOA5, MPP1, C8A, ARPC2, ACTA2, GSR, CPB1, ROBO1, HLA-C, UBE2I, KRT14, PDIA5, NRP2, ITGA2, MANBA, SEPTIN11, CALHM4, ZC3H13, SEPTIN7, PIP4K2A, PROC, URB1, CFI, SVEP1, EXTL2, CKM, MEGF9, TLN1, FGFBP2, GSN, ZNF558, NDST1, SPTB, CSPG4, RPL35, PGLYRP1, LYVE1, ISOC1, COL6A1, ACTR2, TPM4, RCN1, MSN, MT-CO2, GOT1, CASP14, CTSG, DSC2, KRT85, A1BG, RNASE2, IL1RAP, FCGBP, IGFBP1, MGAT1, AGA, FGL1, PRKCSH, UGP2, TMOD3, GSTO1, MCAM, VWDE, EIF3CL, SERPINA4, EMILIN3, ACO1, PSMB1, SH3BGRL, NAPA, EEF1D, TUBA1B, PSAP, ESYT1, ISG15, APLP1, SERPINB3, GMFG, AHSP, ALB, F12, PEBP4, GDI1, GP1BB, ARHGAP6, BTD, TBCB, ANPEP, AP1S1, NAPRT, FGFR1, PTPRZ1, CST6, RAB14, DLST, ADGRE5, GM2A, NAGPA, PSMA4, SELL, OTUB1, GP1BA, ACTBL2, EIF2S3, TXNDC17, TALDO1, H6PD, DHRS3, GOT2, DSC1, GLIPR2, EIF3L, PSMA5, MUC1, S100A6, BZW2, SERPINB5, CALML5, GBE1, FLNA, FUCA1, HPR, MDH2, THBS1, TIMP2, GALNT7, CD59, FDPS, ATP5F1A, F13A1, ARHGAP45, ADH1C, ILK, JUP, LRBA, NAGA, GPX1, RTN4, CLU, CLIP1, MB, LTBP4, THBS2, ATP6V1A, TXNDC5, LAMP2, PPIB, TPM1, ANXA11, APOA4, NPTXR, PIGR, CYRIB, KRT23, CLTA, SIRPA, FCN1, MRC1, CFHR2, TFPI, HBB, CTTN, GNS, PRSS2, DSG2, CLIC1, LILRB5, ARFGEF1, KRT18, RAB7A, IL18BP, COL6A3, ELOC, SCRN2, GSS, FGA, PGLS, SERPINF2, CPQ, RACK1, LGALSL, COL6A2, POMGNT1, C3, IMPA1, CD46, PRKAR1A, SCG3, GARS1, GNPDA1, TXNRD1, STXBP2, C1QTNF9B, DEFA1B, OLA1, F13B, GPD1, YWHAG, BPGM, CNPY2, FERMT3, ACTR3, PSMB7, NHERF1, CTSZ, NCAM2, DDR1, PEPD, PPM1F, HK3, CD248, AHNAK, MAN1A1, KRT17, CA2, ITGA11, VPS26B, HAVCR2, APOC4, DNAH12, ITLN1, RAB15, ADH4, GALNT2, LPA, FCGR3A, LTF, B2M, SECTM1, PCDHGC4, HABP2, SPP2, USP14, MINPP1, LRRC19, CD27, LGALS1, FH, LILRB2, CYB5R3, PNP, SERPINA9, ST13, CDH23, ADAM17, PTPRD, COL18A1, MIA3, APCS, MSLN, SELENOP, HNRNPA2B1, KRT6A, CCN3, SRM, NSFL1C, PDLIM1, UFC1, GPNMB, CAVIN2, SEMA3F, STAB2, GKN1, ADGRF5, ERP44, EIF4A1, IGFALS, VASP, MERTK, PPP2CB, IGF2R, FCAMR, CACNA2D1, HNRNPCL2, HBG1, IGFBP7, APEH, TAGLN2, ACE, LTBP2, CCL15, IL16, PKP1, PSMD6, A2M, KRT3, IGLL5, DDT, NRCAM, YOD1, CDH1, RPL6, EPHB4, UQCRC1, SERPINB9, LSM7, HMCN1, DSP, ACTN4, C2, CBLN4, DSG4, CA3, VTN, ARPC4, GPC1, VNN1, YLPM1, FAM151A, HBA2, PROZ, CPPED1, HLA-A, CANT1, CX3CL1, DCBLD1, ARPC5, PI16, HDHD2, F11, HSPA4, TRPC3, ABI3BP, CLTC, RBBP4, MAP1S, CZIB, PTPRB, P4HB, AHSG, PLXNB1, F2, PRDX2, PKHD1L1, GLG1, DBI, LRP1, ALCAM, SNCA, C4BPA, CORO1C, EXT1, IGFBP2, SFTPD, CD163, CDSN, RBP4, SOD1, GDA, ATRN, B4GAT1, DLD, L1CAM, KRT84, LTBP1, SERPINB6, ART4, AMY2A, PXDN, ART3, HPX, RPS18, PLXNB2, CAPN2, PLA1A, ST6GALNAC1, SERPINA7, FAM234A, KRT31, LRRN1, LMAN2, PGM1, INHBC, TKT, AKR1C3, TMSB4X, QSOX2, PIK3IP1, CFB, SERPINA6, TCN2, LIPA, PPBP, PAFAH1B1, OGN, SPARCL1, CCT3, CD109, LILRA3, SH3BGRL2, PSMB2, CFHR4, ATF6, QPCT, PLEK, HINT1, TRAP1, TGFB1, NRP1, KAT6B, NOTCH2, SRC, OSCAR, ICAM3, TNXB, NID1, NUCB1, HYDIN, FLG, LCAT, VAMP7, LCP2, PCBP1, RAD23A, MAN1A2, GMPR, POSTN, CCL14, ITIH3, EPHA1, PSMB8, MAN2A2, PON3, PKP3, PTGDS, EFEMP1, F8, MOB1B, ADA2, LZIC, TGOLN2, SLPI, FABP5, ANXA7, LGALS3, SOD3, ATF6B, RTN4RL2, PTK7, PREP, SERPINC1, CD36, LTA4H, HLA-E, DCTN2, OTC, GDI2, HSPD1, EPHB2, CD14, PSMB6, RAB5B, FLG2, CPNE3, PRCP, MYLK, EEF1A1, DNASE2, MARCO, DSC3, RPS16, CCT8, PPIC, TMSB10, RAB11A, CNTN4, LRG1, PRR4, GOLM1, NEXN, SELP, ALDH16A1, PRPS1, SDK1, C4B_2, PEBP1, NCAM1, YWHAQ, CALML3, RGS10, CPN2, TXNDC12, RUVBL2, SPINT1, NPC2, DSTN, CDH17, RHOC, SUMO3, TUBB4B, BST1, ESD, PLEC, PIWIL2, UBA1, S100P, CADM1, SERPINA5, PAM, LMNA, ACLY, VPS4B, HEG1, SDK2, CABIN1, TUBB1, MANF, DIAPH1, COL12A1, DDX39A, FBN1, CFHR1, KALRN, CSF1, DOCK8, ARF4, SEMA4D, MANSC1, PTPRF, AK2, SSC5D, ENO1, ARG1, YWHAE, PLIN3, GCLC, CNTN3, PGD, CHL1, AGT, SLC4A1, ZNF318, ARRB1, PRG4, ITGA6, PF4, C1S, IGFBP3, COPA, EGFR, PTPN6, PPP3CB, SUSD5, OLFM2, TLN2, GET3, KRT75, PSMB4, ISLR, PILRA, COL1A1, PPIF, PCDHGC3, CCT7, RAP1B, SERPING1, PECAM1, KPLCE, PSMC1, KIF2A, APOC1, COL4A2, OIT3, CAB39, BIN2, VWF, CCL5, FABP1, GNPTG, IGFBP5, CANX, F5, JCHAIN, CLC, C1QC, CSK, TANGO2, AK1, UBAP2L, APOC3, CORO1B, CRHBP, PSMB5, VCAM1, SERPINF1, KPRP, IGFBP4, NAGLU, MAT2A, RPS15A, CAT, APMAP, HK1, PON1, EIF3B, CTSD, H3C12, CHIT1, RAB1B, IGF2, FASN, MPST, ARHGDIB, ZBTB11, TPM3, PZP, FN1, HSPA8, CPM, PLXNA1, PSME1, CRP, KHSRP, GLRX3, MEGF8, LAMA3, CS, KRT15, ANXA6, ILF3, CFH, ERP29, GNAT3, TMEM132C, S100A9, HPD, RNH1, ALPL, DNASE1, DTD1, XPNPEP1, RARRES2, S100A7, FBLN2, FOLR2, AMY1B, COL5A1, NPEPPS, FUCA2, PABPC1, PKM, PFN1, ICAM1, LRRFIP2, BLVRA, KIAA0319L, KLKB1, MYH9, OAF, ELOB, CLIC4, ABHD14B, SPG11, MGAT2, PGAM1, LAP3, ACY1, BPIFB1, PRG2, HSPA2, BMP1, DPEP2, ITGA1, PLD3, SOD2, CCL16, BCAM, APOE, KRT33B, CD55, UGGT2, ADAMTSL4, CCN2, COL15A1, C4A, SAR1A, MAPRE2, NOMO3, ANXA3, PSMC3, NQO2, PTGFRN, GLOD4, SHROOM3, PTX3, PSMA2, PTPRM, NOTCH3

Column: pone.0339558.s005.xlsx-CPsvsHD-Gene_name
Genes (27): CYB5R3, KRT13, RAB5B, SCG3, PSMB5, FCGBP, PSMB6, CILP, COL6A2, PSMB4, SELL, ANXA2, SELENBP1, PTPRC, KPRP, CAT, ALDH16A1, ALDH1A1, CFHR4, KRT10, B2M, HRG, C1QA, JUP, PKP1, FN1, RARRES2

Column: pone.0339558.s005.xlsx-ATBvsHD-Gene_name
Genes (31): CAT, S100A6, S100A8, PSMA1, CILP2, CA2, DEFA1B, PSMB5, KRT3, SAA1, LTA4H, GP6, GC, KRT14, RAB5B, CTSC, KRT2, PTPRC, URB1, CTTN, SNCA, SERPINA5, UBB, PSMA7, SEMA4D, GPI, KRT13, PI16, FGL1, KRT10, PSMB6

Column: pone.0339558.s005.xlsx-ATBvsCPs-Gene_name
Genes (54): LTBP1, KHSRP, ART3, GPX3, H1-5, GPI, SELENOP, RNASET2, ITGA2, HAGH, HRG, S100A8, LTA4H, TPM3, URB1, FAM3C, RAB15, KIT, COL5A1, TMSB4X, PLEC, PDLIM1, PRCP, PSMB9, VIM, ZYX, SEMA4D, PLS3, FN1, LRG1, FGB, XPNPEP1, VASN, PRG2, FLNA, F12, HNRNPH1, DEFA1B, PDGFRB, CCL15, MYL6, GP6, MEGF10, CILP2, FABP5, KRT3, IGDCC4, WDR1, RARRES2, TMSB10, SELP, AXL, MTPN, FCGBP

Column: pone.0339558.s005.xlsx-ATBvsLTBI-Gene_name
Genes (27): ENPEP, A2M, FGL1, KRT2, DPYSL2, TGM3, CPA4, TCP1, CTTN, CAT, GPX3, ECM2, F12, LAMP1, KRT3, CA2, IL1R2, ALCAM, SFTPB, PSMB6, KRT31, FSTL1, URB1, CA3, FABP5, DMTN, BCHE

Column: pone.0339558.s005.xlsx-LTBIvsHD-Gene_name
Genes (16): SERPINB12, LY6D, CILP2, SIRPA, RPSA, CNTN4, APOC3, SAA1, CTSC, MTHFD1, CRP, ERAP2, CFHR4, LIMS1, PSMA1, MBL2

Column: pone.0339558.s005.xlsx-NTMvsHD-Gene_name
Genes (68): COL3A1, SAA1, CNTN4, ANGPTL3, PSMB5, CADM1, VCP, SNCA, CNTN1, ERP44, MBL2, HP, ADIPOQ, RAB15, VWF, CTTN, C4BPB, GARS1, TBXAS1, LY6D, B2M, AMY2A, CD93, F8, LIMS1, ARF4, ATP5F1B, ATRN, PDIA3, SND1, VNN1, CBLN4, ERP29, RAP1B, PSMB6, PI16, LRRN1, CACNA2D1, SVEP1, HSP90B1, FGB, TAGLN2, TCN1, ACE, HPSE, PKHD1L1, C4BPA, PDIA4, MGAT1, ANXA2, CSTA, ADA2, ORM2, OAF, C4A, CLEC3B, CORO1B, IGFBP3, SDK1, PTPRC, CFHR2, P4HB, TTR, FGG, CR2, FLT4, NXNL1, PAPLN

Column: pone.0339558.s005.xlsx-ATBvsNTM-Gene_name
Genes (66): TCN1, RSU1, LTBP1, URB1, DPYSL2, PARVB, CPQ, HSPA8, TREML1, LAMP1, ORM2, TKT, TTR, GP6, CACNA2D1, SLC38A10, GANAB, CLIC4, FCGR3A, TCP1, CBLN4, VSIG4, FABP5, MMRN1, CADM1, ARPC3, ERP29, SEMA4D, F12, ACTN4, PSMB5, CPA4, C4BPB, CFHR2, S100A8, FSTL1, CORO1B, KIT, IGDCC4, FGB, PRSS2, SCG3, GC, HPR, SERPINA7, ALCAM, ATRN, PZP, PEPD, HSP90B1, ACTN1, GPI, CD5L, CAND1, DEFA1B, PDIA6, DNM1L, PHGDH, HAGH, ANXA5, CORO1C, SEZ6L2, FN1, SPON1, PRCP, ACE

Column: pone.0339558.s005.xlsx-NTMvsLTBI-Gene_name
Genes (46): CKM, RTN4RL2, BCHE, APOC3, COMP, UMOD, IGDCC4, FGL1, ANXA5, THBS4, AMY2A, ITGA2, F13B, LTBP4, ITLN1, ECM2, SERPINF1, APOC2, CFP, PAPLN, CAVIN2, TTR, FGB, SERPINA11, ATF6, HEXA, RPS20, CACNA2D1, XPNPEP2, CLEC3B, ATP6V1A, FCN3, DPP4, PI16, RNASET2, RBP4, AFM, CADM1, VWF, NAGPA, FLG, CBLN4, ATRN, BTD, VNN1, SPARC

Column: pone.0339558.s005.xlsx-NTMvsCPs-Gene_name
Genes (138): CD93, F13B, RPS20, SLC38A10, H4C16, POTEF, SCG3, VCL, MOB1B, RHOC, SCARA5, TUBA4A, FERMT3, ZNF558, GSN, CD248, MEGF10, TPM2, PDIA4, ORM2, ITGB3, C4BPB, LUM, YWHAG, AK2, TPM3, ARF4, ACTB, GALNT2, YOD1, RTN4RL2, MAPRE2, IGDCC4, VIM, MTPN, SERPINB6, CFL1, PPIC, PKP1, MYOC, MAN2B1, PDLIM1, F12, LBP, FLG2, CALM1, SDK1, YWHAB, RAP1B, ACTN1, HSPA8, MSN, PI16, DAG1, GP6, ERP29, LAMA2, CLIC1, TMSB4X, VASN, CLIC4, PLEC, MRC2, C9, CORO1C, BTD, RSU1, FLNA, CALR, TXNDC12, APOE, COL3A1, NAGPA, FSTL1, CBLN4, DSTN, PLXDC2, THBS4, ACTA2, PAM, MAN1C1, RAB15, CORO1B, CCL15, SF3B2, PRSS2, CSTA, PKHD1L1, TLN1, DNAH12, FKBP2, HSPG2, PYGB, ABI3BP, PDIA6, LRRN1, PPIA, LY6D, HSPB1, CORO1A, GBE1, PFN1, GDI1, ANK1, PCYOX1, OSMR, CILP2, WDR1, XPNPEP1, CSF1, ALDOA, ZYX, COTL1, PAPLN, YWHAZ, SLC3A2, ACTN4, IMPA1, CADM1, ELOB, CLEC3B, SERPINF1, CD59, PPIB, ORM1, TNXB, B2M, TTR, NRP1, PDIA3, CNN2, PSMB5, ENSA, TAGLN2, HP, CYCS, DPP4, CACNA2D1

Column: pone.0339558.s005.xlsx-CPsvsLTBI-Gene_name
Genes (61): CLSTN1, ITGB3, STC2, TUBA4A, CORO1C, F12, NRP2, MYL6, TMSB10, CFL1, LAMA2, SELENBP1, DNAH12, ORM1, SERPINB12, FAM20C, LY6D, ANG, IGDCC4, SELENOP, NCAM1, PRPS1, WDR1, SERPINC1, ABI3BP, PGM2, PAM, KRT2, NPEPPS, FLG, CCL15, TPM2, PDGFRB, RNASET2, FLNA, S100A8, RARRES2, APOE, RHOC, ITLN1, GPD1, FN1, PDLIM1, MDH2, ENPEP, IGFBP5, MPO, SH3BGRL3, TPM3, CAT, HRG, CILP2, XPNPEP1, HSPG2, TMSB4X, S100A9, LRP1B, ZYX, YOD1, PYGB, SCARA5

Column: pone.0339558.s006.xlsx-Sheet3-Gene_name
Genes (8): ATRN, IGDCC4, FGB, CADM1, CACNA2D1, ANXA5, TTR, CBLN4
